Paper: PMC10134827
Gene lists read by software from the paper's tables and supplementary files (Rummagene). Names were converted to human gene symbols, whatever the organism studied; row order is not kept.

Column: jvi.00247-23-s0001.xlsx-diff_sig_up_case_1_control_1-name
Genes (18): DEFB1 EGFL8 ETV2 FOLR2 GBX1 GPR162 HCFC1R1 IER5L MFAP2 MISO1 PADI4 PLPP2 RARB SMKR1 TBX6 TERB2 TNFRSF4 TSKS

Column: jvi.00247-23-s0002.xlsx-diff_sig_down_case_1_control_1-name
Genes (390): ABCA1 ABL2 ADAM17 ADAMDEC1 ADAR ADCY6 ADGRG6 ADPRH AFDN AFF2 AFF4 AKIRIN1 ALDH1L2 ANKRD22 ANO6 AP1S2 AP4E1 AP4S1 ARAP2 ARHGAP23 ARID3B ASH1L ASPH ASXL2 ATAD5 ATF1 ATG14 ATP8B4 AXIN2 AZIN1 BAZ1A BBX BCL2L11 BDP1 BIRC6 BLTP1 C16orf86 C1S C4orf46 CACNA1C CAMK2D CARM1 CASKIN2 CASP10 CBL CCDC186 CCN2 CCR9 CD101 CD38 CDK17 CEP128 CEP290 CEP85L CERS2 CERT1 CHD9 CHRNA3 CHUK CIAO1 CIC CLCN5 CLIC5 CMTR1 CNN3 CNOT6 CRACD CREBBP CRYBG3 CXCL11 CYBB CYP26A1 DCHS1 DDX21 DDX42 DENND5B DGKH DHX33 DIAPH2 DIP2B DLST DMXL1 DNAJC24 DONSON DTNA EIF2AK2 ELK4 ENAM EOGT EP300 EPG5 EPPK1 ERCC4 ERN1 EXOC6B EZH1 F11R FAM117B FAP FAT1 FBN1 FBXL17 FBXO11 FBXO45 FCHO2 FERMT2 FGF22 FMNL2 FMNL3 FREM2 FRY FRYL FSTL1 FZD6 GAN GART GFOD1 GHR GHSR GLIS3 GMCL1 GNAQ GNB4 GORAB GPR153 GREB1L H1-3 HBP1 HCFC1 HEATR5A HECA HECTD4 HEG1 HES4 HIC2 HIP1 HIPK1 HSPG2 IDH3A IFNA1 IFNB1 IGSF3 IL13 IL13RA2 IL7R INCA1 INPP5F INTS2 IRAK3 IRS2 ISLR2 ITGB8 ITPKB ITPR1 ITSN2 KANSL1L KCTD12 KDM3B KDM6A KIAA0232 KIAA1614 KIF13B KLF13 KLF6 KLHL6 KLHL9 KMT2A KMT2C KSR1 LAMP3 LARP1 LDLRAD3 LHFPL2 LIPG LMBRD2 LNX2 LPP LRBA LRIG2 LRP4 LRP8 LRRC59 LRRC8B LRRK2 LTBP2 LY75 LYST MACF1 MAGI3 MAP3K2 MARF1 MASP2 MBLAC2 MDFIC MDN1 MED13 MED13L METAP2 MGA MICAL3 MIDEAS MNDA MRS2 MSL2 MT-ND4L MTCL2 MYCBP2 MYL5 MYO10 MYO1B MYO9A N4BP2 NAPEPLD NCAM1 NCOA2 NF1 NFATC3 NFIA NHLRC2 NHSL3 NIBAN1 NIPA2 NR2C2 NR4A3 NR6A1 NRIP1 NSD3 NTN1 NUDT6 NYAP2 OASL OLR1 P2RY8 PALLD PANK1 PCDHGB4 PCYOX1 PCYT1A PDCD1 PEAK1 PHC3 PHEX PHIP PIEZO1 PIK3CD PIKFYVE PIP4K2B PKD1 PLEKHA7 PLSCR4 PLXNA4 PPM1B PPP1R12A PPP1R3D PPTC7 PRDM15 PRKAR2A PRKCE PSAT1 PTAR1 PUM1 PXK PYGO1 RAB37 RAB39A RAD54L2 RBMS1 RC3H1 RERE RFTN2 RHPN2 RICTOR RIF1 RNF24 ROCK2 RREB1 RRM2B RSAD2 RTL6 RUFY2 RUNX2 SACK1C SAV1 SDCBP SEC23IP SEC24C SELENOI SENP8 SETD1B SFMBT2 SIGLEC1 SLC12A6 SLC16A12 SLC16A2 SLC22A15 SLC41A2 SLC5A3 SLC9A7 SLF2 SLX4IP SMARCC1 SMCHD1 SMG1 SNX25 SORL1 SP1 SPEN SRGAP1 SRP72 SRPK2 SRRM4 SSH2 ST8SIA4 STAT3 STRN SUCO SULT1C4 SWT1 SYNDIG1L SYNPO2 TAB3 TANC2 TAOK1 TASOR TBC1D16 TCF7L2 TET2 TET3 TEX2 TFEC TGFA THBS1 THRAP3 TIAM2 TICRR TLK1 TMCC3 TMED8 TMEM144 TMEM43 TMEM94 TMX1 TNC TNFAIP3 TNFRSF21 TNFSF18 TNFSF8 TNRC6A TRIM66 TRIM9 TSPYL1 TSTD2 TTC28 TULP4 UBXN7 UPF1 USF3 USP14 USP34 USP45 UTRN VCL VPS13B VPS13C WDR48 WWC2 XCR1 XYLT1 YARS2 YEATS2 ZBTB20 ZBTB21 ZBTB34 ZBTB39 ZBTB4 ZC3H12C ZC3H4 ZCCHC24 ZEB1 ZMIZ1 ZNF146 ZNF281 ZNF316 ZNF462 ZNF507 ZNF521 ZNF697 ZNF8 ZSCAN20 ZZEF1
